Paper: PMC9606594
Source: Rummagene, which extracts columns of genes from supplementary tables. Genes are given as human symbols even where the study used another organism, and not in the table's order.

Column: DataSheet1.docx-0-Gene
Caption: Click here for additional data file
Genes (9): B3GALT4, B4GALNT1, EZH2, NEU3, ST3GAL2, ST3GAL5, ST8SIA1, ST8SIA5, TCEAL1
